Paper: PMC10583552
Source: Rummagene, which extracts columns of genes from supplementary tables. Genes are given as human symbols even where the study used another organism, and not in the table's order.

Column: Table1.XLS-ST1-Supplementary_Table_1_1193_ERS-related_genes_with_a_relevance_score_7_obtained_from_Genecards
Caption: Click here for additional data file
Genes (1127): FOXRED2, PIGK, PRKCD, EPHX1, PLOD3, PITPNB, TLR2, SRPRB, G6PD, MAP1LC3A, TMEM33, LMAN1, DPM3, SRP54, KMT2B, SCAP, TMCO1, WLS, SMPD1, TRPA1, RHBDD1, UGT1A4, BECN1, DNAJA1, NSF, UBQLN1, LNPK, TTN, UBE2K, SQSTM1, WFS1, KCNE1, HSPA1A, BGLAP, IL1A, BNIP1, SOD1, HSPA4, NOS2, LONP1, NHLRC1, CAPN3, B2M, ALDH3A2, CANT1, GORASP2, PDCD6, GOSR1, VAPA, C2CD2L, TOR1AIP2, TERT, COMT, ABCD4, LRRC59, CIRBP, FKBP5, SHISA5, CISD2, EDEM2, SPAST, SRI, GH1, SSR2, MGST1, NOS1, FAF2, PKD1, TRIP11, APOB, ATR, ERLIN2, FKRP, SERPINC1, VWF, BCAP29, EGFR, JPH1, CASP12, DNAJB2, SPPL2C, EDEM3, PRKD1, DOLK, TRDN, EGF, VKORC1, HLA-DRB1, REEP1, ESYT2, ATF4, JUN, TRPV4, ATG2A, GRINA, EZH2, PON2, CP, TRAPPC2, NGLY1, UGT1A1, ACER3, CAT, PRDX5, ALG13, PRKAA2, AGT, COL1A1, PSENEN, PRKAA1, GLA, CAMK2B, SCAMP5, HSPB1, CNR1, FANCD2, POMC, DNAJB12, PSMA7, HLA-B, P4HTM, NDUFS4, C1R, CCND1, PLN, UBE2D1, TRIB3, RHBDF1, UBL4A, DERL1, MYH6, STK25, GBA1, SIRT6, RNF185, EDN1, ERGIC1, MTOR, RNF186, FAM120A, MAPK10, ADCYAP1, CBY1, CYP2C19, NR4A1, ENTPD5, PIK3CG, PTGES3, AQP8, SYT2, CAMK2D, GPR37, LGALS1, SEC23A, FKBP10, UBC, EIF2S1, MDM2, TMX3, TNF, ARSA, ERGIC2, JAGN1, BMP2, GRIN1, FOS, EMC4, RPL5, ATP7A, MAP2K6, GET4, GABRG2, MICB, EMC3, ERO1B, ICAM1, ATG14, RCN1, TFRC, EIF2AK2, TTF2, ALPP, HYOU1, C1S, RINT1, ANXA2, TXNDC12, ANP32A, RYR2, HSD11B1, PARP16, SEC61A1, PTPN1, APP, ACTA1, UGT1A10, TMED9, UFL1, ELOVL4, MAP3K5, SLC39A14, DUSP19, NBAS, TRPM4, SCD, ERLEC1, STAT3, CEMIP, SGPP1, TARDBP, SHH, UBE2D3, AGR2, STING1, SACM1L, OSBPL8, BACE1, SAR1B, POFUT1, SERPINA1, ATP2C1, BRCA1, MCFD2, RBX1, ATF2, BTRC, TFG, ACP1, RETREG2, MTDH, TMTC3, ESR1, SPG7, EP300, UMOD, MX1, TPM1, SRPRA, UGGT1, ATM, TTR, CYB5A, PIK3CA, LPIN1, SEC24D, CASQ2, COPB1, GOSR2, MAP2K3, EMC7, MAPK13, STAU1, VAMP2, NOL3, MAPK1, PDZD8, CALM1, DNM1L, MOSPD2, COMP, KEAP1, GSTM1, CREB3L3, MPPE1, RPS6, TEX2, UFM1, FMR1, HSPG2, ALG14, HSPD1, RAB1A, APEX1, TIA1, GPX7, SRP14, UGT1A6, PPP1R10, JPH4, UCP2, EMC8, UBXN8, PCSK6, GADD45A, GET1, DNAH8, G6PC2, VCAM1, SEC31B, STX18, VMP1, ERP44, CREB1, ATF6B, MAOA, GRAMD1A, FAS, CYP21A2, RCN2, TM7SF2, PPP1R15A, CUL3, CRP, ESYT1, CFTR, F9, CDK5, AHCYL1, VCPIP1, AKT1, ABCD1, TMEM214, CNIH4, HSF1, FBXO6, RPS27A, CDNF, PARP1, TXNDC5, SLC25A1, MSRB3, TMCC1, BFAR, SOD3, BAG3, G6PC1, PARK7, HSPA6, CDKN1A, EIF2B5, RNF183, CEBPB, PLA2G4A, TRAF6, VCP, GCH1, ERMP1, RPLP0, CLN8, EPO, STARD3NL, SGPL1, EMD, IGF1, TMED7, DMPK, TECRL, ARL6IP1, PIK3C3, KCNQ1, GOLGB1, LPGAT1, PRKCSH, SEC61B, BCL2L10, ICMT, COL2A1, HRC, PPP1R15B, KHSRP, BAG1, BCL2, ATF6, DSPP, PCK1, DDOST, BCHE, TUSC3, TMEM238L, PEMT, GPX8, SESN2, UBAC2, PDHA1, OMA1, TMEM41B, MAPKAPK2, MUC5AC, MAP2K1, SSR3, TLR4, EMC10, GANAB, MMP9, EIF2A, UBQLN4, CDKN2A, HTT, PPARGC1A, SI, JPH3, ZW10, DPM1, CALM2, CREBBP, CYP2D6, HSPA13, STIM1, GSR, HSPA1L, ELOVL1, RTN1, PLOD2, C3orf52, SRP9, THBS1, CANX, NCK2, DRD2, ATF3, MTTP, APOE, XDH, SLC37A4, ERP27, MAPK8IP1, UBXN1, FOXO3, GET3, GRIA1, ANK2, CASP3, COL7A1, SEC11A, HAX1, PLP1, MAP1LC3B, GBF1, HERPUD1, AKR1B1, VHL, SERPINH1, TRAPPC5, ATL2, KCNJ2, HSPA8, ADAMTS13, ATXN2, LRRK2, KDELR3, EEF1A1, SELENON, MANF, VEGFA, PLA2G4C, DNAJB11, MYH7, PRDX6, SELENOF, SEL1L, PTPN11, ACER1, ROCK1, ACE, SLC6A4, STUB1, BSG, NFE2L2, MFN2, DYSF, HSPA1B, ITGB1, ATXN3, GABARAP, SPCS3, PDIA2, RETREG1, ERAP2, GRP, ABCC1, MIA2, HTRA2, BDNF, CYB5R3, PLEKHF2, TLR3, CLU, ERO1A, HACD3, SGTA, FLT3, RYR3, YY1, DHDDS, PDIA4, PROC, ATP2A2, SEC24B, TMED10, PINK1, NQO1, PRDX3, YWHAZ, F7, BCAP31, UBQLN2, RPL10, SCN1A, FURIN, MYC, CREB3L4, LRPAP1, ZMPSTE24, PIGBOS1, RAB2A, PSEN1, XBP1, PRKDC, SREBF1, MMP2, POP1, NFKB1, SGK1, KCNJ5, ERN1, DPM2, TMX2, PRL, HIF1A, OS9, CALM3, ATL3, MAPK3, MBTPS1, AUP1, ANK1, RAB18, CD36, UGT1A3, C9orf72, UBB, DNAJB14, CRHR1, THBS4, SREBF2, VRK2, TRAPPC3, INS, TIAL1, SSR4, ELAVL1, OSBP, PIK3R1, BBC3, NUPR1, HSP90AA1, PRKN, SPCS2, SEC23B, BAK1, DNAJB9, MOGS, ALG2, EMC6, INPP5K, TRAPPC4, SYVN1, CLN3, CRHR2, SERP2, UGT1A8, HSD17B2, GORASP1, MAPKAP1, TAP1, SMPD4, YWHAE, TAPBPL, EIF2AK3, ATP1A3, MAN1B1, KDR, KCNE2, RTN2, MAPK8, COL4A1, GHRL, MCL1, TM4SF20, KRT5, GPX1, POMGNT2, RAD51, CYP3A4, INSIG2, ORAI1, STIM2, TH, TRAF2, HFE, NOX4, GJA1, PPARA, HSD17B12, STT3A, CPT2, FKBP1B, LMBRD1, HSPA5, GPER1, DPAGT1, TRAP1, RACK1, ERP29, CASP7, ERN2, PTGIS, LGALS3, NPLOC4, RPTOR, CASP8, G3BP1, CASP4, BRSK2, CAPN2, IL24, NR1H2, EGR1, PRDX1, MAPT, BID, PDIA5, TXN, GATA1, DNAJB1, ADRB2, TRIM13, RNFT1, SEC63, KPNA2, H6PD, CACNA1S, TLR9, MAPK9, MPZ, CREB3L1, CYP1A1, ORMDL3, MAPK14, UFC1, DSP, PPARG, UFD1, E2F1, TMED1, IGFBP1, NCK1, CHEK1, LMNA, ATP13A2, UGGT2, ARL6IP5, TMED4, SLC39A7, PIGT, CXCL8, CCL2, PXN, GSTP1, APOA1, NPHS2, TRA, TYR, P4HB, ABL1, VAMP7, CSNK2B, TOR1A, SEC31A, CCDC47, HTR2A, USE1, CAV1, ELOVL7, GRAMD1B, CTSB, GCLC, CDIPT, SCN5A, LBR, MLEC, DAXX, TG, PKD2, TRIM21, TRPV1, GOLGA2, ZC3H12A, SOAT2, SIL1, MATN3, MR1, ATXN2L, ZDHHC2, SSR1, AGER, MICA, RER1, TGFB1, RSAD2, TMEM259, BAD, DDRGK1, CRH, DNAJC10, P3H4, SLC8A1, CGRRF1, JPH2, STT3B, ALB, F2, TXNIP, SEC24A, POGLUT2, BET1, ATP2A3, QRICH1, CYP1A2, SEC24C, HSPB8, KCNMA1, NOTCH2, SP1, RNF139, LPCAT3, SLN, AQP2, CPQ, PML, TXNRD1, SORT1, TRPM2, PPIB, MET, SCYL1, POMT2, SRC, NPY, CREB3, SAR1A, CRYAB, SCAPER, HSP90AB1, UBXN2B, ZFYVE27, YIF1B, RFT1, EMC1, RPS3, LDLR, SDHA, ACTG1, TAB2, NOTCH1, HRAS, MSRB1, RHOA, FITM2, TMX1, RAC1, UBE2D2, CLN6, FGFR3, UGT1A7, RPL11, ITPR3, VDAC1, ZFYVE1, OPA1, PPP1CC, POMT1, PPP1CA, PACS2, RNF5, SCARA3, BOK, GSK3B, TMEM67, HACL2, ITPR2, TAPBP, DDX3X, ADAMTSL1, PRDX4, PSMD2, SELENOS, OXSR1, JAK2, POR, SOD2, CLCC1, GABARAPL2, PABPC1, TRAM1, F10, SLC6A3, ERGIC3, CSTB, SLC35B1, MIA3, CAMK2G, FKBP14, OXT, HUWE1, RTN3, PCNA, PIGN, CLGN, GFPT1, IL2, ASNS, STIP1, NOX5, BAG6, IFNG, TP53, IGF2BP1, MMGT1, DNAJC3, CD4, SGPP2, DERL3, PRDX2, DGAT1, GRIN2B, NR1H3, PPM1L, PTGS2, CES1, DHCR24, CKAP4, PRKRA, SET, MAP2K4, KDELR1, EMC2, SERPINI1, EIF2AK1, TNFRSF10B, FOXO1, EIF2AK4, IKBKG, MAN1A1, AGR3, DCSTAMP, CDH1, PKP2, UCHL1, EBP, LMAN2L, TECR, MARCHF6, PCSK9, QDPR, ATP2A1, BRCA2, RAB10, RNF13, CTNNB1, HERPUD2, CYBA, CASP2, YWHAQ, IL1B, CASQ1, HLA-C, SEC23IP, UBXN4, YKT6, UGT1A9, SDHB, TBXAS1, FICD, MBTPS2, USO1, UNC93B1, KNG1, ELOVL5, CAMLG, HSD17B10, AKAP9, YTHDF1, GLUD1, ACTB, PRNP, PIEZO1, NOTCH3, KRAS, SELENOK, CDK1, SRXN1, OXTR, PMM2, PREB, INSIG1, CACNA1C, ZDHHC4, PPP1R12A, BRAF, AGO1, CFLAR, YIF1A, F8, AQP11, RYR1, CDKN3, KCNJ11, CALU, SRP68, TMEM258, HDAC6, PTGS1, LCN2, ASPH, PON1, G3BP2, CTSD, RAB1B, HMGCR, PPP1R3A, REEP4, NACA, HM13, KDELR2, IER3IP1, RIC3, SAMD8, APAF1, SEC13, PPP1CB, DST, TOR1B, KCNH2, CRELD2, SEC62, GAPDH, CREB3L2, HLA-A, CHERP, SPTLC1, HSP90B1, ABCA1, COPE, MYDGF, AMFR, SNTA1, AFG3L2, CYP2E1, GABARAPL1, TRAPPC12, DDIT3, YIPF5, TMEM208, ATP1A1, NLRP3, ADIPOQ, LMAN2, MAP2K7, NOS3, TMEM43, KTN1, MAP3K7, IL6, ITPR1, TMEM106C, LEP, NPM1, NOS1AP, UBE2N, JKAMP, IL10, MPO, KIF1C, SURF4, TF, RETREG3, AGTR1, LRP6, OSBPL3, SOAT1, ANXA5, STARD3, RAB6A, PTPN2, ERAP1, PLOD1, SVIP, RET, NDRG1, SRP72, SFTPC, TREX1, CALHM1, MGAT2, EMC9, CREBRF, HNRNPA1, XK, ATL1, RPN2, LACC1, NFE2L1, HSPA2, DAPK1, BIRC2, UBE2J2, GBA2, CHRNE, BSCL2, PDIA6, SIGMAR1, CLCN1, TEX264, PDIA3, SHC1, RTN4, AIFM1, STX5, DHCR7, NR3C2, USP19, SEC61G, SERP1, GPAT3, SUMF2, PITPNM1, ZFAND2B, CALR, HMGB1, INSR, PLA2G6, RPL6, SLC2A1, JSRP1, ELOVL2, CCDC88B, RRBP1, BAX, TMED2, CYBB, SCP2, CDC42, SEC16A, VAPB, SCFD1, CYCS, NR3C1, TAP2, ERLIN1, RELA, SDF2L1, P3H1, KPNB1, BCL2L1, SNCA, MAOB, LDHA, SIRT1, HMOX1, GDF15, CD74, EPM2A, UBE2J1, CDK5RAP3, HACD2, FUS, NPC1, CERT1, MYOC, ATP13A1, TMBIM6, BCL2L11, CAV3, ERMARD, FN1, CASP9, AKAP6, TGM2, HTR1A, HSPA9, PRKCA, EIF4G1, HMOX2, SERPINE1, PKM, RPN1, ATG9A, ALG1, UBE2G2, EDEM1, SEC22B, EEF2, FAM20C, XIAP, MZB1, NGF, YBX1, EIF4E, SLC30A5, TRAPPC11, CSNK2A1, PTEN, PSEN2, TNFSF10, COPA, VIM, TNFRSF1A, G6PC3, DAB2IP, RPA1, ZDHHC6, UBA52, HCRT, REEP5, SIRT3, DERL2, ECPAS, EIF5A, TMEM117, KDSR, STX17, UBA5, CYB5R4, CYP1B1, ZFAND1, S100A1

Column: Table1.XLS-ST2-Unnamed_2
Caption: Click here for additional data file
Genes (43): SPCS2, PSMB9, SEC16A, GPX1, RNF186, NOTCH1, NUPR1, HLA-B, MRPS18B, NFKB1, ATP2A1, CCL2, CYP21A2, NR4A1, CSNK2B, RFT1, HLA-DRB1, CAMK2G, STAT3, GPANK1, UBAC2, HLA-A, ORMDL3, RHOA, STARD3, ATG16L1, CACNA1S, JAK2, DGAT1, HLA-C, XRRA1, ATXN2L, VHL, MAPT, GPR18, EIF2B5, ATF6B, APOBR, MMP9, BAD, TAP2, MICA, CCDC88B

Column: Table1.XLS-ST3-Supplementary_Table_3_SMR_analysis_from_eQTL_to_UC_and_CD_FDR_0_05_and_p_HEIDI_0_01; Table1.XLS-ST3-Unnamed_2
Caption: Click here for additional data file
Genes (22): ATP2A1, NFKB1, RFT1, IL24, CTSB, ATF6B, STAT3, TMED10, CCDC88B, TMED1, RNFT1, TMEM258, CLN3, KDELR2, BAD, ERAP2, BCL2L11, COL7A1, MAPKAPK2, HSPA6, JAK2, GPX1

Column: Table1.XLS-ST4-Unnamed_2; Table1.XLS-ST4-Unnamed_4; Table1.XLS-ST4-Unnamed_6
Caption: Click here for additional data file
Genes (5): ATF6B, OS9, GPX1, TMED10, TMED1
